Paper: PMC5855653
Gene lists read by software from the paper's tables and supplementary files (Rummagene). Names were converted to human gene symbols, whatever the organism studied; row order is not kept.

Column: ijms-19-00431.nxml--Protein; ijms-19-00431.nxml--Name
Caption: are involved in various ways in human cancer as mediators of inflammatory carcinogenesis (see **Table 2**)  ANGPTL proteins in inflammation and cancersANGPTL1ANGPTL2ANGPTL3ANGPTL4ANGPTL5ANGPTL6ANGPTL7ANGPTL8
Genes (8): ANGPTL1, ANGPTL2, ANGPTL3, ANGPTL4, ANGPTL5, ANGPTL6, ANGPTL7, ANGPTL8
